Paper: PMC11854852
Source: Rummagene, which extracts columns of genes from supplementary tables. Genes are given as human symbols even where the study used another organism, and not in the table's order.

Column: v1.xml-Table_1-Gene
Genes (13): ADGRE2, ANGPT1, F12, HS3ST6, JAK2, KIT, KNG1, MYOF, PLCG2, PLG, SERPING1, STAT5B, TPSAB1
